Gene lists read by software from the paper's tables and supplementary files (Rummagene). Names were converted to human gene symbols, whatever the organism studied; row order is not kept.

Genes (1302): ABHD14A ABHD14A-ACY1 ABHD3 ABI1 ABI3 ABL1 ABL2 ABLIM2 ABRAXAS1 ABTB1 ACADVL ACKR1 ACKR3 ACSL3 ACSL6 ACTA2 ACVR1B ACY1 ADAM11 AFDN AFF1 AFF3 AFF4 AHRR AIFM1 AIFM2 AIFM3 AIP AKAP9 AKT1 AKT2 AKTIP ALDH4A1 ALK ALKBH1 ALKBH2 ALKBH3 AMER1 ANK1 ANK2 ANKRD17 ANKRD30BL ANKRD54 ANKS1B ANP32A ANP32D ANXA7 AOPEP AP1B1 APAF1 APC APEX1 APEX2 APLF APOLD1 APTX AR ARF1 ARHGAP10 ARHGEF11 ARHGEF12 ARL10 ARL11 ARL15 ARNT ARPP21 ARRB1 ASH1L ASPSCR1 ASTE1 ASTN1 ASXL1 ASZ1 ATF1 ATF2 ATG4D ATIC ATM ATP23 ATP2B2 ATP2C1 ATP5MK ATR ATRIP ATRX ATXN3 AXIN1 B9D1 BAP1 BARD1 BAX BBC3 BBIP1 BCAR3 BCCIP BCL10 BCL11A BCL11B BCL2 BCL2L14 BCL3 BCL6 BCL7A BCL9 BCR BECN1 BEX1 BEX2 BICRA BIN1 BIN2 BIRC6 BIVM BIVM-ERCC5 BLCAP BLM BLNK BMF BMPR1A BRAF BRAP BRCA1 BRCA2 BRD3 BRD3OS BRD4 BRIP1 BTG1 BTG2 BTRC BUB1B C3orf52 CACNA2D2 CACNG8 CADM1 CADM3 CADM4 CALCR CAMK1 CANT1 CARD11 CARS1 CASP2 CASP8 CAV1 CAV2 CBFA2T3 CBFB CBL CBLB CBLC CCDC136 CCDC180 CCDC22 CCDC6 CCDC73 CCDC77 CCNB1IP1 CCND1 CCND2 CCND3 CCNH CCNL1 CCNO CCPG1 CD274 CD5 CD74 CD79A CD79B CD82 CD8A CDC20B CDC25A CDC37 CDC42SE1 CDC7 CDC73 CDH1 CDH11 CDH19 CDK11A CDK11B CDK4 CDK6 CDK7 CDKN1A CDKN1B CDKN1C CDKN2A CDKN2B CDKN2C CDKN2D CDX2 CEBPA CEMIP CENPP CENPS-CORT CEP164 CEP43 CERT1 CFAP126 CFAP43 CHAF1A CHAF1B CHCHD7 CHD5 CHEK1 CHEK2 CHFR CHIC2 CHLSN CHM CHN1 CHPF2 CHRM2 CIB1 CIC CIITA CISD3 CIT CLCN5 CLMB CLP1 CLSPN CLTC CLTCL1 CMC4 CNBP CNOT8 CNTD1 CNTNAP2 CNTRL COL17A1 COL1A1 COL27A1 COL3A1 COP1 COPS5 COPZ1 COPZ2 CORT COX6C COXFA4L3 CPE CPSF1 CPSF6 CREB1 CREB3 CREB3L2 CREBBP CREBL2 CRK CRTC1 CRTC3 CRY1 CRY2 CSDE1 CSNK1D CSNK1E CSRNP1 CTCF CTDSP1 CTDSP2 CTDSPL CTNNA1 CTNNB1 CUL2 CUL4A CUL4B CUX1 CYB561D2 CYLD DAB2IP DALRD3 DAP3 DAPK1 DAPK2 DAPK3 DCBLD1 DCC DCLRE1A DCLRE1B DCLRE1C DCP2 DCTN5 DDB1 DDB2 DDIT3 DDX10 DDX11 DDX5 DDX6 DEK DENND1A DENND2B DERL3 DFFB DGCR8 DHFR DHX30 DHX32 DICER1 DIRAS1 DIRAS3 DIS3L2 DKC1 DLC1 DLG1 DLGAP2 DMBT1 DMD DNAJA3 DNASE1 DNASE1L1 DNM1 DNM2 DNM3 DNMT1 DNMT3A DNMT3B DOCK4 DOK2 DPEP1 DPH1 DRC4 DUSP11 DUSP16 DUSP6 DVL1 E2F1 E2F2 EAF2 EEF1E1 EEFSEC EEPD1 EFEMP2 EGFL7 EGFR EGR1 EHD1 EHD2 EHD3 EHD4 EIF2B1 EIF3G EIF3M EIF4A2 EIF4G3 EIF4H EIPR1 ELF4 ELK4 ELL ELMO1 ELMO3 ELN EME1 EME2 EML2 EML4 EMSY EMX2 ENOSF1 EP300 EPB41L3 EPCAM EPS15 ERBB2 ERBB4 ERC1 ERCC1 ERCC2 ERCC3 ERCC4 ERCC5 ERCC6 ERCC6L ERCC6L2 ERCC8 ERG ESCO1 ESCO2 ESPL1 ETS2 ETV1 ETV4 ETV5 ETV6 EVL EWSR1 EXO1 EXT1 EXT2 EXTL1 EXTL3 EZH2 FAAP100 FAAP24 FABP3 FADS1 FAM107A FAM114A1 FAM184A FAM78B FAM89A FAN1 FANCA FANCB FANCC FANCD2 FANCD2OS FANCE FANCF FANCG FANCI FANCM FAS FAT1 FAT2 FAT3 FAT4 FAU FBXL18 FBXL7 FBXO11 FBXO31 FBXO47 FBXW7 FCGR2B FCRL4 FEN1 FEV FGF13 FGFR1 FGFR2 FGFR3 FH FHIT FIP1L1 FLCN FLI1 FLII FLT3 FMO3 FNBP1 FOCAD FOXL2 FOXO1 FOXO3 FOXO4 FOXP1 FOXP3 FRZB FSBP FSTL1 FSTL3 FSTL4 FUS FUT8 FXN GABRA3 GABRE GADD45G GADD45GIP1 GALNT10 GAS1 GAS7 GATA1 GATA2 GATA3 GATA6 GATAD2A GEN1 GFRA2 GGNBP2 GIPR GIT2 GLIPR1 GLYCTK GMFG GMPS GNAQ GNAS GNAT1 GNGT2 GOLGA5 GOPC GP1BB GPC1 GPC3 GPHN GPR39 GRID1 GRM8 GSK3B GTF2H1 GTF2H3 GTF2H5 GTPBP2 GULP1 H2AX H2BC12 H4C9 HACE1 HAUS3 HAUS7 HDAC9 HEPACAM HEPN1 HERPUD1 HGS HIC1 HIF1A HINT1 HIP1 HLF HMGA1 HMGA2 HMGB1 HMGB2 HNF1A HNF1B HNRNPA2B1 HNRNPK HOOK3 HOXA11 HOXA13 HOXA9 HOXC11 HOXC13 HOXC4 HOXC5 HOXD11 HOXD13 HRAS HS3ST3A1 HSP90AA1 HSP90AB1 HTR2C HTRA1 HUS1 HUWE1 HYAL1 HYAL3 IARS2 ID2 ID3 ID4 IDH1 IDH2 IFNGR1 IFRD2 IFTAP IGF2 IGF2R IGHMBP2 IGLL5 IKZF1 IKZF3 IL12RB2 IL17RD IL18BP IL2 IL21R IL6ST ING1 ING2 ING3 ING4 INHA INS-IGF2 INSRR INTS6 IP6K2 IRF1 IRF4 ITCH ITK JAK1 JAK2 JAK3 JAZF1 JMJD1C JUN JUNB KANSL2 KAT5 KAT6A KAT6B KCNRG KCTD11 KDM2B KDM5A KDM5B KDM5C KDM6A KDM8 KDR KDSR KIAA0930 KIAA1217 KIAA1549 KIF18A KIF1B KIN KIT KLC1 KLC3 KLF6 KLHL25 KLHL3 KLK10 KLK2 KLLN KMT2A KMT2C KNL1 KRAS KRIT1 KRR1 KTN1 LARP7 LASP1 LATS1 LATS2 LCK LCP1 LGALS2 LGI1 LHFPL6 LIFR LIG1 LIG3 LIG4 LIMA1 LIMD1 LIN7A LIN7C LINGO2 LITAF LLGL1 LMBRD2 LMO1 LMO2 LMO3 LMTK1 LPP LRP1 LRP6 LRRC4 LRRC59 LRRFIP2 LRTOMT LSMEM2 LYL1 LYPD1 LYST LZTFL1 LZTS1 LZTS2 MACROH2A2 MAD1L1 MAD2L1 MAF MAFB MALT1 MAML2 MAP2K4 MAPK8IP3 MBD1 MBD4 MCC MCM7 MDM4 MECOM MED13L MEGF6 MEN1 MEST MET MFSD11 MGA MGAT4B MGMT MIB1 MICAL3 MICOS10-NBL1 MILR1 MINPP1 MITF MKRN2 MLF1 MLH1 MLH3 MLLT1 MLLT10 MLLT11 MLLT3 MLLT6 MMACHC MN1 MNAT1 MNX1 MOB1A MOB1B MORF4L1 MORF4L2 MPG MPL MPP2 MRE11 MRM2 MRPL13 MRPL21 MRPL27 MRPL49 MRPS18C MRTFA MSH2 MSH3 MSH4 MSH6 MSI2 MSMB MSN MSRB2 MST1 MTA2 MTBP MTCP1 MTMR10 MTOR MTSS1 MTUS1 MUC1 MUS81 MUTYH MXI1 MYB MYC MYCL MYCN MYH11 MYH6 MYH7 MYH7B MYH9 MYO15B MYO5C MZF1 NABP2 NACA NALF1 NAV1 NBL1 NBN NBPF10 NBPF9 NCKIPSD NCOA1 NCOA2 NCOA4 NDE1 NDUFA3 NDUFAF3 NEDD1 NEIL1 NEIL3 NELFA NF1 NF2 NFIB NFKB2 NFYC NGB NHEJ1 NIN NKX3-1 NKX6-2 NME1 NME1-NME2 NME2 NME3 NNAT NONO NOP53 NOP56 NOS1AP NOTCH1 NOTCH2 NOVA2 NPM1 NPRL2 NPRL3 NR2F2 NR4A3 NR6A1 NRAS NRG1 NSD1 NSD2 NSD3 NSMCE1 NSRP1 NTRK1 NTRK3 NUDT1 NUDT2 NUMA1 NUMB NUP214 NUP98 NUTM1 NVL OGG1 OLIG2 OMD OPCML ORC5 ORMDL1 OSBPL1A OSGEP OVCA2 P2RY11 PACRG PAFAH1B2 PAK6 PALB2 PANK1 PANK2 PANK3 PARP1 PARP2 PARP3 PARP4 PATZ1 PAWR PAX3 PAX5 PAX7 PAX8 PBX1 PCDH15 PCGF2 PCGF6 PCM1 PCNA PCSK7 PDCD4 PDE2A PDE4D PDE4DIP PDGFB PDGFRA PDGFRB PDGFRL PDSS1 PDZD7 PER1 PERP PGBD3 PHF6 PHIP PHLDA3 PHOX2B PICALM PIGL PIK3CA PIK3R1 PIM1 PIN4 PINK1 PINX1 PKD1 PLAAT4 PLAG1 PLCD1 PLCL1 PLCXD3 PLEC PLEKHJ1 PMAIP1 PML PMS1 PMS2 PNKP POFUT1 POLA1 POLB POLD1 POLD2 POLD3 POLE POLE2 POLG POLG2 POLH POLI POLK POLL POLN POLQ POLR1G POU2AF1 POU6F2 PPAN PPAN-P2RY11 PPARG PPARGC1B PPFIA1 PPP1CA PPP1R12A PPP2CA PPP2R1B PPP3CA PRCC PRDM1 PRDM16 PRDM2 PRDM4 PRDX1 PRF1 PRG4 PRKAR1A PRKCA PRKG1 PRKN PRKRIP1 PRPF19 PRPF31 PRRX1 PSIP1 PTCH1 PTCH2 PTEN PTGES PTK2 PTPA PTPN11 PTPN12 PTPN14 PTPN2 PTPN23 PTPN3 PTPRF PTPRG PTPRN PTPRN2 PTPRO PTPRT PURA PURG PYHIN1 PYROXD1 PYROXD2 R3HDM1 RAB36 RAB3GAP2 RABEP1 RAD23A RAD51 RAD51AP1 RAD51B RAD51C RAD51D RAD52 RAD54B RAD9A RAD9B RAF1 RAG2 RANBP17 RAP1A RAP1B RAP1GDS1 RARA RASL11A RASSF1 RASSF3 RASSF5 RAVER2 RB1 RB1CC1 RBBP6 RBBP8 RBL1 RBL2 RBM15 RBM5 RBM8A RBPJ RBPMS2 RCL1 RCVRN RECQL RECQL4 RECQL5 REL RET REV1 REXO1 RFC1 RFC3 RFC4 RFC5 RHOBTB2 RHOH RIPOR3 RNASEH2C RNASEL RNF130 RNF139 RNF168 RNF2 RNF20 RNF6 RNF8 ROBO1 ROS1 RPA1 RPA3 RPL10 RPL17-C18orf32 RPL22 RPN1 RPS6 RPS6KA2 RPS6KA4 RPS6KB1 RTCA RTL1 RTN4R RUBCN RUNX1 RUNX1T1 RUNX2 RUNX3 SACM1L SBDS SCARA3 SCD5 SCGB3A1 SCRIB SDHA SDHAF2 SDHB SDHC SDHD SEC14L1 SEC24B SEMA3B SEMA3F SEMA4G SERAC1 SERF2 SERPINB5 SERPINE3 SET SETD2 SEZ6L SFN SFPQ SFRP1 SGCZ SGMS1 SGSM3 SH2B3 SH2D2A SH3GL1 SH3TC2 SHOC2 SIK2 SKA2 SKAP1 SKI SLC25A13 SLC25A15 SLC26A3 SLC30A4 SLC38A3 SLC39A2 SLC39A3 SLC45A3 SLC5A8 SLC67A1 SLIT2 SLIT3 SMAD2 SMAD3 SMAD4 SMARCA4 SMARCB1 SMC3 SMC4 SMO SND1 SNRK SOCS1 SOX5 SP4 SPACA6 SPARC SPECC1 SPP1 SPRTN SREBF1 SREBF2 SRGAP3 SRSF2 SRSF3 SS18 SS18L1 SSH1 SSRP1 SSX1 ST7 ST8SIA4 STAT1 STAT5A STEAP3 STIL STK11 STOML1 STRN3 SUFU SULT2B1 SUPT16H SUPT3H SUV39H1 SUZ12 SVIL SYK SYN3 SYNE2 SYNGR4 SYT1 SYT7 TAF15 TAL1 TAL2 TANGO2 TATDN1 TCEA1 TCF12 TCF3 TCHP TCL1A TDG TDP1 TECR TENM4 TENT4A TES TET1 TET2 TFAP2A TFE3 TFEB TFG TFPT TFRC TGFB2 TGFBR2 TGFBR3 THRAP3 THRB TIMM8B TIMP2 TIMP3 TKFC TLE3 TLN1 TLN2 TLX1 TLX3 TMEM115 TMEM127 TMEM164 TMEM167A TMEM232 TMEM245 TMEM258 TMEM42 TMPRSS2 TMSB15A TNFAIP3 TNFRSF10A TNFRSF10B TNFRSF11A TNFRSF17 TNIK TNKS TNP1 TOE1 TOP1 TP53 TP53BP1 TP63 TP73 TPM1 TPM3 TPM4 TPR TPST2 TRAP1 TRARG1 TREX1 TREX2 TRH TRIM13 TRIM24 TRIM33 TRIP11 TRPM1 TRPM3 TSC1 TSC2 TSG101 TSHR TSPAN31 TSPAN32 TSSC4 TTC19 TTC5 TTF2 TTL TUFT1 TUSC1 TUSC2 TUSC3 TYMS UBA7 UBAC2 UBE2A UBE2B UBP1 UCKL1 UGT8 UIMC1 ULBP1 UNC93A UNG USP1 USP6 USP7 UTRN UVRAG VBP1 VCP VEGFA VGLL1 VHL VPS13B VPS39 VPS53 VWA5A VWA5B2 WDR11 WDR33 WDR44 WDR82 WFDC1 WIPI1 WIZ WLS WRAP53 WRN WRNIP1 WT1 WTAP WWOX WWP2 XAB2 XKR6 XPA XPC XRCC1 XRCC2 XRCC3 XRCC4 XRCC5 XRCC6 XRN2 ZBTB16 ZC3H12D ZFHX3 ZFR ZMPSTE24 ZMYM2 ZMYND10 ZNF141 ZNF207 ZNF232 ZNF276 ZNF331 ZNF384 ZNF385B ZNF521 ZNF766 ZRANB2 ZSWIM7
Column: leu2013302x4.xls-Sup_Table1_txt-Supplementary_Table1_Capture_panel_design
Caption: Click here for additional data file

Genes (121): ABL2 ACSL6 AIFM2 AKT1 APC APLF APTX ASXL1 ATIC ATR BARD1 BRCA1 BRCA2 BRD3 BRD4 BRIP1 CARS1 CASP2 CBFA2T3 CBL CDC25A CHD5 COP1 CSNK1E CTNNA1 CUX1 DAB2IP DAP3 DENND2B DLGAP2 DNASE1 DNMT3A DPH1 DRC4 DUSP6 EME1 EMSY EP300 EPS15 ERBB2 ERCC6L2 FANCM FAT1 FAT2 FAT4 FIP1L1 GOLGA5 HIF1A HINT1 HOXA11 IDH2 IP6K2 IRF4 JAK2 KAT6A KDM5C KMT2A KMT2C LIG3 MAD1L1 MECOM MET MGMT MPG MPL MRTFA MTUS1 MYH11 MYH9 NCOA1 NF1 NIN NOTCH1 NOVA2 NPM1 NRAS NTRK1 PARP3 PARP4 PER1 PLCD1 POLE POLG POLI POLK PPP2R1B PRDM1 PRDM2 PRPF19 PTPN14 PTPN23 PTPRF PTPRG RABEP1 RAD54B RAG2 RBBP6 RBM15 RECQL4 RNF6 ROBO1 SCRIB SEPTIN6 SEZ6L SMAD2 STK11 SYK TCF12 TET2 TMEM115 TP53 TP73 TPR TRH TSG101 UIMC1 VBP1 XAB2 XRCC1 XRCC4 ZFHX3
Column: leu2013302x7.xls-allpatients_Germ_vs_Som_filtere-Supplementary_Table_4_Somatic_mutations_in_genes_coding_regions
Caption: Click here for additional data file

Genes (28): AIFM2 BARD1 BRD4 COP1 DAP3 DNMT3A FAT4 IDH2 JAK2 KAT6A MAD1L1 MPG MPL MRTFA NF1 NRAS NTRK1 PDE4DIP POLG POLK PTPN23 RECQL4 SCRIB TCF12 TET2 TMEM115 XRCC4 ZFHX3
Column: leu2013302a.nxml--Gene
Caption: mutations with the exception of a single frameshift mutation occurring in the BRD4 gene (**Table 4**)  Recurrent mutations in the validation datasetJAK2SCRIBMIR662BARD1FAT4TCF12DAP3NRASPOLGRECQL4AIFM2PTPN23DNMT3ATMEM115XRCC4NF1TET2MPGMYST3IDH2RFWD2BRD4POLKMAD1L1MKL1MPLPDE4DIPNTRK1ZFHX3

Paper: PMC4017260
